Source: Rummagene, which extracts columns of genes from supplementary tables. Genes are given as human symbols even where the study used another organism, and not in the table's order.

Genes (5): CD19, CD4, CD69, CD7, CD8A
Column: 1471-2172-2-2.nxml--Official_name
Caption: Immunotech and Boehringer Ingelheim. Details of the panel antibodies used are given in Table **2**  Monoclonal antibodies usedCD3CD4CD7CD8CD19CD25CD45RACD45ROCD69

Paper: PMC31349
